Gene lists read by software from the paper's tables and supplementary files (Rummagene). Names were converted to human gene symbols, whatever the organism studied; row order is not kept.

Genes (6): CALM3, GPX4, KRAS, ROS1, SLC7A11, USP14
Column: 40364_2021_Article_338.nxml--Target
Caption: accumulating evidence suggests that ferroptosis is involved in anticancer effects of radiotherapy and immunotherapy [**1**]  Summary of ferroptosis-inducing agents in lung cancerKRASGPX4GSHROSSLC7A11CaMUSP14Lipid peroxidation

Paper: PMC8572460
